Paper: PMC5924528
Gene lists read by software from the paper's tables and supplementary files (Rummagene). Names were converted to human gene symbols, whatever the organism studied; row order is not kept.

Column: genes-09-00186-s001.xlsx-Table_S1-Table_S1_Results_of_BLAST_search_performed_in_the_Phytozome_v12_1_5_database_using_the_accessions_of_human_Tdp1_putative_interactors
Caption: Click here for additional data file
Genes (8): APEX1, DCLRE1C, LIG3, MRE11, POLB, PRKDC, XRCC5, XRCC6
